Paper: PMC3463552
Source: Rummagene, which extracts columns of genes from supplementary tables. Genes are given as human symbols even where the study used another organism, and not in the table's order.

Column: pone.0046876.s006.xls-Feuil1-Table_S4_Sequence_of_primers_used_for_PCR_in_human_and_mouse_kidney_samples
Caption: to the manufacturers’ protocols, except that the reaction volume was reduced 2.5-fold. Specific primers (**Table S4**)  Sequence of primers used for PCR in human and mouse kidney samples. Genes are listed according to their HUGO nomenclature. Primers were designed with ProbeDesign 2 on basis of the listed Genbank references (gb).(XLS)  Click here for additional data file
Genes (12): AQP6, RPLP1, FNDC3A, RASD1, RHCG, CLIC5, SLC22A12, BAG1, SDC1, CENPB, SERPING1, CDH1

Column: pone.0046876.s005.xlsx-Feuil1-Table_S3_Subgroups_of_genes_from_HMKS_database
Caption: and 402 genes, among which 494 and 100 were present in the HMKS database (**Table S3**)  Subgroups of genes from HMKS database. Genes were selected from HMKS database on basis of their belonging to IPA functional clusters (Apoptosis, protein metabolism, kidney and, transport of cations) or of a Pearson’s coefficient >0.7. Genes are listed according to their HUGO nomenclature.(XLSX)  Click here for additional data file
Genes (699): NDUFA13, CDKN1C, SMAD3, CIDEB, BAX, MBTPS1, CDKN1B, CTBP1, OSGIN1, GRK2, IL18, RBBP4, TICAM1, PTK2B, JAG1, CCDC6, GALNT2, MTPN, VCP, TNFAIP8, TNFSF10, ING1, NME1, GNB1, CHD8, CLEC11A, VPS28, MAP3K11, VDAC2, ADM, DKK3, ATRX, CAPN1, FEM1B, CDK9, NPM1, P4HB, PSAP, BIRC2, TLE5, DAG1, NBN, PPID, RALBP1, GNPTG, PPIF, ARNT2, MAX, SUMO1, PLCG2, ECE1, TJP2, NR1H2, PEBP1, CCN1, TPD52L1, WNT2, HSF1, PRDX2, APH1A, KRT8, BGN, GHR, TNFSF9, THAP12, FNTA, WEE1, NOC2L, GNB2, FIP1L1, EBAG9, COPS5, PQBP1, DNAJC5, TSG101, TRAP1, NFKB2, TLR3, STUB1, HES1, RBL2, LDLR, SHARPIN, EGF, GAS1, CXCL8, MALT1, SP1, EGR1, PIK3IP1, BAK1, XRCC5, PPT1, RNF5, PIGT, ST8SIA1, HDAC1, ABL2, IMMT, SYK, MSH2, ODC1, RASGRP1, CITED2, ITM2B, BTC, KIFAP3, ANXA1, GSK3B, BECN1, MEF2A, ST8SIA4, RHEB, FSTL1, GAB1, GLUD1, PPP3CA, ATP1A1, NUPR1, MAPK8, EMD, B4GALT5, PLSCR1, JADE1, ERCC3, THRA, HSF2, CTF1, BEX3, PDCD6, TTF1, PTGDS, PSEN1, ANPEP, STAT1, COL4A2, PAFAH1B2, PTGS1, TNS2, TCF21, BCL2L13, TXNL1, ATG5, UNC5CL, RHOB, DUSP22, SLC22A2, SOD2, PAK2, AIFM2, PTMA, FDXR, EIF2AK3, FBL, ING4, ROM1, AGPAT2, MIB1, PHLDA1, PRNP, DEFB1, PLAC8, CTCF, HSD17B10, GSPT1, PPIA, LCMT1, RPS3, GADD45B, THBS1, ALDOC, MAEA, ETHE1, BID, DDB2, KLF13, MAGED1, PTTG1, NR1H3, SAT1, POLB, DEPTOR, IL33R, LAMB2, AGT, CD79B, CX3CL1, ATN1, CYBA, LATS2, CDK5, AKTIP, CCND1, PAK4, ITGB1, ACVR1, MGP, IRS2, SIRPA, TEX261, ALDH1A1, RNASE1, HK1, PPM1A, IRF3, PRDX5, HDAC3, GCLC, PTGS2, NDRG1, MAPT, IHH, GREM1, RPA1, EPHX1, ZFP36, PAFAH1B1, PSEN2, FOXO4, CSTA, SOCS3, PIK3CA, YWHAQ, VEGFC, CTSD, TAOK3, MDH1, BMP2, HSPB1, PRKRA, DUSP2, TNFRSF14, TIMP3, DECR1, XPC, ATXN2, SOD1, ASAH1, TRIB2, MAPK14, DDIT4, CTNNBL1, PTPN13, MRPS30, ETV6, PLAGL1, NDN, A2M, MAPK7, KRT18, ALB, HIPK2, LTBR, ATG12, PKM, EGFR, GULP1, ENO1, PTEN, RBBP6, LDHA, GNL3, STMN1, TIAL1, BBS2, CSF1R, ATG7, PRPF19, RAC1, PDCD2, GNAQ, IRF1, PSMB1, VDAC1, UBR4, PTGER4, MERTK, DNAJC15, PAFAH1B3, MAP3K1, ANXA7, CAV1, FKBP1A, MED29, MTA2, GADD45A, BCL2L1, TIMP1, DDIT3, NQO2, BLVRA, TNC, CCAR1, EIF2AK4, SERINC3, NELL1, DDX41, FBXW7, CRYAB, CUL1, SSRP1, PDCD5, PPP1R13B, PHLDA3, KDR, PRKACA, ZFP36L2, CTNNB1, ALDOA, S100A9, CCN2, MAP3K10, TNFRSF1A, CCNI, IRS1, ILK, KIT, BCL3, PTPRF, DAB2IP, TAF10, SLC25A4, SRGN, GLO1, XBP1, SLC2A1, MOAP1, SDHC, CEBPB, SMARCB1, MITF, IL1B, SGPL1, CLU, FYN, IKBKB, NRAS, SIRT7, GDF15, ADNP, GAS6, ZFYVE16, BCAR1, KNG1, RRM2B, RAI14, PARVA, TFRC, PPM1F, CD36, PXN, ALDH2, MNAT1, RYBP, HSPA8, FUS, APC, LRPAP1, MIF, BAG3, IGFBP7, BTG2, SIRT1, ST6GAL1, CBLB, PSMD6, PPP2CB, DAPK1, TM2D1, SRSF2, TAF9B, PRDX3, SMAD4, SMPD2, TNFRSF19, DHCR24, LAMTOR5, SH3GLB1, S100A10, RPS3A, EWSR1, BEX2, CRTC2, MAP2K1, ID1, STK11, DNM2, BNIP1, CSK, ROCK1, GSK3A, PINK1, PLG, BCL2L2, PLAU, CALB1, SORT1, NFIL3, EAF2, MAL, TAB2, DUSP1, FKBP8, NFATC4, NUP62, GPI, ARMC10, TFDP1, PPP3R1, CD2AP, EIF4E, TRIM28, PITPNA, MAPK1, IL6ST, FTH1, ITPR2, CYFIP2, MED1, RB1, CUL3, DPF2, EDN1, CD14, NFE2L1, ATF3, LRP1, CSNK1A1, SDC2, UBE2B, MAOA, MET, CAPRIN2, PRR13, LZTS2, HEYL, EIF4EBP1, ACTN4, CREBL2, CEACAM5, NCOA1, NTRK1, MFN2, GJA1, BCL2L12, GLRX, NFE2L2, ARHGDIA, PRKCI, SMPD1, KL, DOCK1, AHSA1, TAF6, ARF6, MAFB, ARG2, IER3, RASD1, ABL1, APBB1, HPN, APPL1, CALR, HBEGF, DYNLL1, RALB, PARP1, CABIN1, CCNL2, GSTM5, IGF2R, DDX5, HIPK1, RPS6KA1, JMJD6, TOPBP1, NSMCE3, TCF12, APP, CHKA, PLAUR, CSNK1E, IGF1R, NAPA, KLF10, DDX3X, JAK1, MAP2K2, JUN, PKD1, NR3C1, BAG6, SKI, FOSB, UBE2M, CREBBP, TPP2, FASTK, DNAJB1, PYCARD, HSP90AB1, FOS, CCNT1, EFNB1, AKT1S1, BLNK, EIF3H, DAB2, CDH1, BOK, ZFAND5, IL2, DDN, PKN2, SMO, AARS1, TFPT, HDAC2, TGFBR1, FANCA, PAK6, YWHAE, GNE, GALNT1, HMGB1, LGALS2, NEK1, RB1CC1, CTH, BMI1, ERBB3, SUB1, TNFRSF12A, RNF7, TNFAIP3, RABGGTB, REL, CCND3, RAD23B, STK24, LGALS3BP, PPARD, GSN, BNIP3, KLF7, KLF6, DNMT1, HTATIP2, S100A6, AKAP1, RXRA, NME3, HOXB9, BAD, CHMP5, PIN1, XRCC6, TMEM132A, ING3, NSMAF, SLC2A3, CXCL2, NEDD9, ITGAV, TRIM27, AIM2, PLCD3, REV3L, FAU, GNG2, SERPINC1, YBX3, WFS1, PTPN1, CASP3, SOX4, PTGER1, NDST1, ABCG2, MAP2K3, HSP90AA1, FAF1, ERCC5, BIK, B4GALT1, FOXP1, AQP7, NCKAP1, GDF5, AKT1, IQGAP2, VDR, SRPK1, IFNAR2, TGFBR3, INTS1, CSNK2A2, CUL2, PDGFRA, SMARCE1, CDK2AP1, ERCC1, PHLDA2, MCL1, SLC9A1, HSD11B2, POLR2A, YWHAB, ITGA2, HYOU1, PCNA, PPP2R1A, SMAD6, ITPR1, EIF2AK1, CXCL1, MAPKAP1, SCIN, CAPNS1, ENDOG, YAP1, SFT2D2, EIF5A, RORC, SOD3, LAMA5, DLL1, PDGFRB, MAPK3, NRGN, PEX11B, IL12B, BTG1, RACK1, TXNIP, IGFBP5, PALLD, ICMT, BAP1, NDUFS1, HERPUD1, IFNGR1, NQO1, RRAS, ITGB5, P2RX4, MAGEH1, MPG, RIPK3, RAF1, GUCA2B, PLRG1, INPPL1, SEMA3F, RBM5, PDCD4, HSPA5, IGFBP4, ACVR1B, PSENEN, NDUFS3, SRA1, RASSF4, POLH, YES1, MAP3K7, GAPDH, NFKB1, ATP6AP2, IRAK1, CST3, STAT5A, RBM4B, CIB1, EMILIN2, PPP5C, EXOC2, GRN, SIVA1, PRKCQ, YBX1, PLA2G6, BAG1, MYO6, PPP1CC, CXCL12, TIMP2, RAD21, SGPP1, NUCLEOLIN, BNIPL, ATF2, TRAF7, CHUK, ID2, CLIC4, PPP2CA, GADD45G

Column: pone.0046876.s005.xlsx-Feuil1-Unnamed_1
Genes (303): BAG2, APH1A, EGF, DCTN2, GNAQ, AGT, IFT52, RPL17, EIF4A1, KRT7, FBXO2, UCHL1, MMP24, GRK2, RPL11, ADAM17, EIF1, BAG1, AMFR, GATB, MAPK3, SPG7, MBTPS1, RNF11, GSK3B, RNPEP, SSB, RPS3A, BCL3, PRKCQ, PEPD, ABCF1, RPL8, RPL30, PSMB3, PABPC4, CDKN1B, ECE1, MRPL32, PTK2B, ZFP36L1, RPL24, EIF2B2, KLK4, UBB, RPL35, ARIH2, EIF4B, CAPN2, RPS6KA1, EIF4EBP2, NFX1, PMPCA, INPPL1, RPL7, STUB1, CUL2, YBX2, UFD1, SQSTM1, NPM1, IFIT1, EIF4A2, MAPK15, NCK2, PAIP2, GLMN, NACA, ZMPSTE24, DPP3, RPS3, TSFM, MMP14, TICAM1, RPL19, PSMB5, RPL26, CCKAR, EIF2AK3, ACY1, ACO1, APP, EIF3F, RPL4, UBE4A, CLN6, GADD45G, EIF2AK4, THY1, IL12B, EIF3E, RAPGEF3, MRPL41, BLMH, NXF1, CBLB, ITGA2, EIF3H, RPS27, GJA1, RPS5, RPL28, NFKB1, RPS9, RPL23A, STAT5A, CCND1, KNG1, RPS4X, MKNK1, TIMP2, JUN, RNF128, USP3, EEF1A1, HGS, IDE, UBE2L3, RPL18, TLR3, FBXO3, OGA, ADRM1, EIF2B5, PSEN1, MRPL27, UBE2D1, MRPL20, PSMC4, CTSC, XPO1, TNFSF10, NCSTN, RPL15, EIF3B, PCOLCE, EIF4E, CAPNS1, MAN1B1, PRSS12, IL18, ARHGEF2, ATG7, RPL29, AKT1, RPL34, MAP2K3, SUMO1, PIGQ, CUL3, CAV1, FAF1, PLAU, NXT1, H2AZ1, TSG101, LGMN, EGLN2, EIF4EBP1, DERL1, IRF1, USP11, MRPL16, TPP1, RBX1, CTSZ, THBS1, RPL5, VCP, SKI, MTPN, EIF4H, PPP1CA, APC, RAD23A, ERRFI1, SP1, DLG1, RPL6, PDCD4, RPS17, PLG, SMURF2, CAPN1, ANAPC4, IGFBP5, MAPK1, RPL18A, CARD11, HSPB1, MAP3K7, NR3C1, SOD2, GSPT1, PITRM1, EIF3J, FMR1, COPS5, EGFR, MRPL3, RPS19, PSENEN, GSK3A, UBC, RBM3, EIF2B3, ITCH, RPS2, NEDD4, FOS, EIF2AK1, MRPL51, ST14, EDN1, EIF4G3, RGS2, HEXB, NAPSA, NDUFA13, RPS11, UBE2H, CASP3, MRPL23, RPL14, AURKAIP1, MRPL12, RPL39, SOCS3, ANAPC5, UBE2E1, ANPEP, FBXO7, HERPUD1, NPY, ACE2, DHPS, FZR1, EIF2A, CEBPB, LONP1, AGO1, PGA5, ITGB1, FLNA, SLC12A1, MYH9, CALR, ADM, LAMP2, DHCR24, JUNB, EIF5A, TIMP3, RPL41, RNF6, DNAJC1, EIF2B4, RNF40, CTSF, TPP2, REL, HDAC2, NDFIP1, HDAC6, RIDA, UBE2B, UBE2G2, EIF3I, MRPL34, RPL9, LRSAM1, EIF1B, PSEN2, NUCLEOLIN, BMP2, IRS1, RPL7A, GSN, CD81, IL2, IREB2, EIF3D, SGSM3, MVK, PSMC2, CDH1, IL1B, KHDRBS1, EIF4A3, TUFM, CHFR, CPE, GHR, CTSD, PSMD14, SRGN, DPP7, PHLDA1, RPL22, RPL21, XPNPEP1, PRKRA, GATA3

Column: pone.0046876.s005.xlsx-Feuil1-Unnamed_2
Genes (492): BCAR1, IDH1, SNRPA1, PPARD, RAF1, TMEM132A, PDE4C, SMO, KRT18, ITGAV, PSMA1, ULK1, ATP6V0A4, CST3, MAP2K1, LAMC1, EPS15, FOXC1, TLE5, MAP2K3, CD2AP, HSPG2, BICC1, HSPB1, TUBB4B, CFB, STAB1, SDC2, PKD1, CXCL12, APP, RRM2B, CCNI, NFKB1, TNS2, RPL12, NFAT5, YBX3, SLC22A1, CHRNA4, MAML2, ANXA2, CXCL1, PTGDS, TXNIP, EMP3, RNH1, RPL18, DLG1, PSMA5, KPNB1, IRS1, PSMA2, CDH16, RAPGEF3, ADAMTS1, TIMP3, PTEN, IRF1, CLPTM1, PPID, SCHIP1, HYOU1, PLAUR, CCAR1, HDAC6, BOK, FYN, SEMA3F, BAX, AGT, TLR3, FDFT1, TUBE1, CD164, NUP214, CDKN1B, PLXNA1, ABCA1, AQP1, OSBPL3, CXCL3, TMEM63A, HMGCS1, PTGER3, GAB1, FLNC, PDE7B, NPHS2, HNRNPDL, PMM1, ATP6V0C, RNF10, HMGB1, ATP1B1, GNG2, ABCG2, TUBB2A, MMP14, SLIT2, PSMC3, RPL10A, PTGES3, PTPN14, PPP3CA, CAV1, DUSP1, TRIM27, FAH, TIMP2, GPT2, PPP3R1, AQP2, CGREF1, GMNN, TNFAIP3, RBM5, PDGFRB, SLC5A2, JUN, POLR2I, HDAC3, TUBA1A, SOD2, APLN, GADD45A, LPL, BCAM, STUB1, NPR1, TGFBR3, LAMB2, NDFIP1, XAB2, EMP1, ODC1, EGFR, RAD21, PTP4A1, PDE7A, PDE3B, GAK, ATP1A1, PTK2B, IRF3, PSMD6, ACAT1, KNG1, PAK2, MEP1A, CALCOCO1, MED14, ZYX, SORL1, DCTN2, IMPDH2, SPEN, HMGCR, LOX, PPIA, NRGN, SLC49A4, KLF6, SERPINC1, CALB1, TUBG1, ARID1A, SUMO1, MYH9, COASY, PRNP, AVPR2, NCKAP1, TGFBR1, ERCC5, GSTZ1, AMN, ATF3, HSP90AB1, ILK, PTCH1, MYO1E, DAZAP2, MOAP1, MPP2, OSR1, SUB1, PKP3, FXYD2, DLST, PHF2, COMMD5, DEFB1, YWHAQ, CTCF, PTGS1, DOCK10, OSGIN1, PRKCH, PDGFRA, CES2, TRIM44, GRHPR, HBEGF, RAC1, PTGS2, FREM1, MAPK14, PSAP, L1CAM, XRCC6, LIN7C, DDIT3, BTG2, CDK5, SMAD3, PODXL, PSMD12, NFKB2, PSMB5, TCF12, BCL2L1, OTUD1, VDAC1, GNB2, PKN2, NUP62, JMJD6, HRH4, ITGB1, AMDHD2, PLAU, PNN, UQCRFS1, SOSTDC1, COL4A4, NUPR1, CSNK1E, ATP6V1A, CDH1, WASF3, GSTT1, IL13RA1, IER3, FPGS, PARP1, TKT, STMN1, F2RL3, RALB, SLC2A1, PYGO2, YBX1, MET, CANT1, NR3C2, PFKM, RUFY1, BID, BAD, IL1B, RDH16, MED19, SF3B1, RRM2, PTPRJ, TUBA1C, GSN, PSMA3, NTRK1, PSMB6, CX3CL1, KARS1, LMAN2, KHDRBS1, DDN, TNFSF10, VMP1, SNRPC, DDB1, MANBA, GIPC1, F2RL1, PAFAH1B1, CLCNKA, HARS1, MEP1B, GLIS2, CDK9, RBM17, PIGR, MAPK8, HIPK2, CCN2, SPRY1, PDE4B, CSF1R, MIF, DHX15, PRPF6, SETD1B, MID1IP1, PSMC4, VAMP2, GJA1, PYCR3, CRYAB, DAB2, FOS, CXCL8, TICAM1, DDX23, HDAC1, NEDD4, POR, TIMM17B, SORT1, MST1, IFNGR1, PAX8, PSMA7, PPP1R12C, BECN1, ITGA2, SF3B2, ANTXR1, CHMP5, ITGA3, NPNT, RB1, SDHC, BAK1, BSND, NR3C1, C1GALT1, TNFRSF19, PRMT5, TFRC, EIF2B5, BIRC2, BNIP3, PYCARD, APC, APRT, THBS1, IFNAR2, POLR2J, ADNP, TNS1, ARHGAP1, TUBB3, ATXN2, AGPAT2, GHR, PPM1A, HSPA5, NUP153, FRAS1, RBM7, IGF1R, CCND1, DAPK1, POLR2C, AQP3, POLR2A, CLU, PKHD1, SNRPD3, ARHGDIA, NAPRT, HDAC11, TRPV4, XYLT2, EDN1, CXCL2, AFF1, TCF21, HSP90AA1, HSD11B2, DNM2, TPP2, PTDSS1, LMNA, SLC22A2, TUBA4A, IL18, GNE, CTNNB1, RRAS, MAPT, MAFB, PXN, PTGER1, CHUK, HDAC8, PTTG1, CLOCK, PIK3CA, APBB1, EFNB2, PSEN2, APH1A, CHKA, AFG3L2, AKT1, SMTN, ABL1, CFI, NFE2L2, LAMA5, ACTN4, ACOX1, SPG7, SRSF6, ADAM17, SGPL1, MAPK1, GREM1, SLC12A3, IL2, SMAD4, CCND3, PSEN1, GRK2, POU3F3, ITPR1, AGXT, TIMP1, EXOC5, KIT, SFXN3, GAS6, RASSF4, RXRA, ATP6V1B1, ERCC1, HDAC2, ADM, VDR, UBE2H, PRPF8, DNASE1, SLC12A1, TKFC, ABCC3, CLTC, MMP24, TOP2B, IL12B, JAG1, NDEL1, PPP2R1A, CTNNBIP1, CLCNKB, TRIM8, TNFRSF1A, WFS1, RDH10, ALDH3A2, LDLR, MCL1, EFNB1, CDK2AP1, NXF1, CDKN1C, TFDP1, ARSB, NPHP3, EGF, CDK7, NARS1, SMARCB1, STC1, NRAS, KL, VAV2, UBE2L3, BGN, PSMC5, CASP3, HK1, KDR, GRN, SLU7, UBE2B, THY1, NUP98, GSK3B, MRPS12, SNW1, SLC34A1, CYS1

Column: pone.0046876.s005.xlsx-Feuil1-Unnamed_3
Genes (100): VPS4B, TRPM7, EGF, SLC4A11, PLCB3, ATP5F1D, SLC22A4, PLCZ1, SCNN1B, SLC38A3, SLC13A1, CAV1, SCN4B, ATP6V0B, P2RX4, MT-CYB, SLC30A2, SLC39A14, FXYD2, ITPR2, PPP3CA, ATP5F1B, SLC9A2, SLC31A2, SLC22A5, SLC39A5, SFXN1, SLC30A5, TCIRG1, SLC36A2, ANXA1, ATP2B1, CXCL1, ATP6V0C, SLC9A1, PSEN1, ATP6V1B1, SLC22A1, APP, ITPR1, ATOX1, ATP6AP1, CDKN1B, SLC39A3, ATP6V0A4, STIM1, NSF, BAX, SLC22A2, CXCL12, KNG1, PDZK1, ANXA6, SLC11A2, ATP2A2, PSEN2, SLC40A1, CHRNA4, CATSPER4, VDAC1, ATP1B1, ATP6V1C1, ATP6V1E1, ATP1A1, KIT, FAF1, KCNQ1, SLC12A1, DLG1, NR3C2, CXCL8, KCNK1, ATP12A, PKD1, TRPV4, SLC44A1, KCNK5, FKBP4, SCNN1A, IL1B, VDR, CCS, PANX1, SLC44A2, TRPM4, ATP6V1F, ATP6V1B2, MIF, SLC25A29, NPY, AGT, ATP1B3, GJA4, SLC12A3, CSK, KCNE1, SCNN1G, PTEN, NR3C1, SLC4A4

Column: pone.0046876.s005.xlsx-Feuil1-Unnamed_4
Genes (407): CRY1, EIF3H, LRP1, ALDH4A1, LIN9, SOD1, PITPNA, PKM, TPP2, MATR3, SLC23A3, FTCD, ESPN, SLC7A7, ZFP36, ANTXR2, TSPAN8, HTRA1, RAD21, GDF15, PDE7B, SLC4A11, ETHE1, TCN2, PITPNM1, XYLB, ID4, IGBP1, TMEM82, PRKAR2A, KDR, HMGCS2, PRODH2, MAFB, SERPINF2, EPS8L2, CYBA, TRIM40, SAT2, TSEN34, TMTC1, FNDC3B, PMPCA, LMNA, ALDH9A1, PPP6C, TMEM174, TUBA1B, BCL2L12, PTP4A1, EHHADH, MLXIPL, CENATAC, PRSS22, ELF3, NPHS2, PDZK1, CDC42EP1, ANXA1, ARAF, MCCC2, NUDT16L1, TM4SF1, BHMT2, TSKU, EEF1A1, ACSL1, MBP, ALDH6A1, RAB28, NTRK1, VIM, CLDN2, PRRC2A, AQP6, BDH2, ACY1, TIMP2, NPTN, STARD13, TFPI, PAPPA, TACSTD2, TUBB2B, DDN, BCAM, SLC39A5, LMF2, PGAM2, HMGB3, FBXW4, NAT14, RAMP3, FBXL14, ATPAF2, EMCN, NPR1, STOX2, DCTN6, FSCN1, EHBP1L1, NDUFA2, HMG20A, ASS1, INSRR, CLDN3, HNF1A, FXYD4, WWC1, COPS7A, ZC3H11A, CDKN1C, SLC25A5, PPIL4, PDIA4, CMTM8, SCNN1B, AMN, MGP, DKK3, OGA, SLCO4A1, KLF10, DPEP1, NUPR1, SUSD2, NAMPT, GSTT1, KRT7, MAL2, TMEFF1, PEPD, CYFIP2, SUZ12, CSRP1, SCNN1G, SLC2A2, HOXB9, GET1, SLC3A1, SLC4A9, GTPBP1, SLC7A13, PLCG2, AHCY, SIPA1L1, MAPT, RCHY1, TCF21, POLR2G, BCOR, ATOX1, MED30, DMGDH, AQP2, CHMP2B, COL4A4, CLSTN1, PLEKHO1, SLC7A9, SLC13A2, BICC1, ANXA11, CLYBL, TLE2, CKB, ACOX2, ANKIB1, BLCAP, NUDT15, EFNB1, CLDN1, KLF6, DDB1, EMC2, KLHL3, GPD1, ARNT2, DAB2, ACTN4, CLIC5, RARS1, KPNA4, TBKBP1, GRHPR, ITGA3, EHD3, BLNK, TREH, ENG, ACO2, AHNAK, LRRC8A, ETFB, HSPG2, CYP27A1, SLC13A3, SMARCE1, SLCO2A1, CLCNKA, HPD, RASAL1, MIOX, CLTRN, CAVIN3, IGFBP7, RPL7A, CLDN5, GLYAT, PSEN1, ST6GALNAC6, DDC, COX7C, SLC34A1, SEPHS2, MOB1A, TGIF1, MOGAT1, SEMA3F, NOLC1, TBX2, NES, SLC25A35, SHISA5, NUP54, TMEM176A, KHK, HSPA5, ERICH1, ACADM, CALB1, MAP2K1, CARS2, STMN1, SLC25A29, GSS, PODXL, MYO7A, ACTG1, MMP15, AQP1, RIDA, IL6ST, TNS2, RAB3A, SLC4A4, HADH, BCKDHA, SLC16A9, SMARCC2, ATP1B1, SEMA5A, ARL6IP5, TBC1D24, SCD, RUSC2, H1-0, HS6ST1, FSTL1, FGF18, SLC23A1, SLC16A4, SLC12A3, TSPAN2, TMEM106C, SERINC1, CDH16, ANPEP, ZDHHC17, ATP1A1, MCCC1, TSPAN15, LITAF, PDGFRB, CNDP2, ALDH1A1, LYZ, HPN, DHX30, ALG5, JAK1, SOSTDC1, SETDB1, RXRB, GNPDA1, CSTB, SUCLG2, CAVIN1, BCKDHB, DNAJC12, TRAP1, CES2, CLIC4, ACP6, ACE2, COXFA4L2, MAGEF1, FOXN2, SEPTIN11, HSPA13, FMO1, ACOX1, JUNB, TPP1, ILK, LIMS2, ATP6V0D1, AQP3, TONSL, COX4I1, FBXL20, UBE2S, NR1H3, PPP1R1A, ALDH3A2, ATP8B2, SIGIRR, SRSF1, PARVA, NIT1, SLC27A2, DEFB1, SLC50A1, EXOC3, COG7, GPX3, PAFAH2, MYO7B, GCHFR, SLC6A13, EPN3, PPP5C, TTF1, CRYM, TIMM17B, F2RL3, MED19, CIDEB, MMD, PAH, BANP, IGFBP5, BGN, HGD, TM7SF3, SHISA4, VPS37A, MTMR11, ALDOB, ITGAV, EPCAM, TRIM44, KIF12, VMP1, SEC62, TAF15, PARN, PTGER1, SURF6, STAB1, RPIA, GCGR, STARD10, COMMD6, AKAP8, PLEKHF2, MAL, RETSAT, SLC22A7, KNG1, ANXA2, SLC13A1, PIPOX, DCAKD, PSMB4, PSMD13, HAAO, UBA52, SEMA4B, EIF6, FLNB, ADGRA3, PLXNB2, ALDH8A1, SLC12A1, PRMT3, JADE1, YPEL2, HOXB6, DHX8, NRGN, KRT18, TEK, CRYAB, SLC6A18, HMGCL, MMS19, RRAS, BAZ2B, DYSF, PIGK, LDHD, PALS1, PLAUR, INO80B, TNC, ARHGAP28
